Paper: PMC11426129
Gene lists read by software from the paper's tables and supplementary files (Rummagene). Names were converted to human gene symbols, whatever the organism studied; row order is not kept.

Column: main.nxml-Table_1-Antibody
Genes (20): CD2, CD96, FUT4, SELL, SIGLEC7, SLAMF7, CD14, B3GAT1, NCR3, KLRB1, CD19, KLRD1, TNFSF10, CCR7, CXCR3, CCR6, NCAM1, CXCR4, CD226, CD69
